Source: Rummagene, which extracts columns of genes from supplementary tables. Genes are given as human symbols even where the study used another organism, and not in the table's order.

Genes (18): RPS24, RPS18, RPS23, RPS26, RPS5, RPS15, RPS29, RPS21, HTR1E, RPS28, RPS13, FAU, RPS27, RPS20, RPS16, RPS17, RPS19, RPS25
Column: 13072_2016_107_MOESM4_ESM.xlsx-Sheet1-Figure

Paper: PMC5142147
